Paper: PMC7210784
Source: Rummagene, which extracts columns of genes from supplementary tables. Genes are given as human symbols even where the study used another organism, and not in the table's order.

Column: TRC2-6-e12018-s004.xlsx-ST3-EntrezGeneSymbol; TRC2-6-e12018-s002.xlsx-ST2-Unnamed_2
Caption: Supporting Information 3  Click here for additional data file
Genes (1219): PDCD1LG2, TGM3, RPS27A, ABL1, LIFR, GP6, CNTN2, TNNI2, PTK2, COL23A1, PRKCA, PRSS22, PRKCZ, BIRC7, CFB, TNFRSF13B, PEX5, STIP1, PPIE, LMNB1, S100A4, CLEC7A, CNTFR, FST, CA9, CCL8, MASP1, ARSA, HBEGF, AMH, HPX, SEZ6L2, PLCG1, TSLP, FGF12, CX3CL1, CCL17, CHI3L1, GAS1, PLAUR, KAT6A, IL17RC, FOLH1, AK1, C2, EPHA5, CD55, CDH15, ZAP70, SMPDL3A, TPM1, PTK6, EFNB2, C5, CA3, EIF5, PTEN, CDNF, DSG1, DSC3, CCL28, CAPG, LDLR, CLEC4M, SERPINA3, UBB, NACA, STAB2, CD70, NME1, BMP1, GRAP2, UFM1, BMP7, MBL2, MMP10, HGF, NLGN4X, SSRP1, WIF1, ANGPTL4, NUDCD3, FGF18, KLRF1, IL20, PRSS2, FUT5, HNRNPK, PSMA1, GZMA, FTCD, ICAM3, MSR1, FER, F5, GPNMB, HMGCR, CD80, NME2, TYMS, REG1A, CXCL1, DNAJC19, IGF1R, ATP5PO, BCAM, CXCL8, FGF1, ABL2, NAMPT, SELE, ANXA2, TNFRSF14, RPS6KA5, KLK8, MSTN, GNS, TPO, MAP2K2, IL7, TYRO3, CAMK2A, EFNA2, PLXNB2, RTN4R, ERBB4, BID, DDC, TLR4, CLEC1B, IL33R, IL36A, LGALS3, PLA2G10, ROBO2, SERPINF2, ANGPT2, HMGB1, XPNPEP1, B2M, ASAH2, ESM1, SERPINA7, VWF, KIR2DL4, FCRL3, KYNU, CHKB, KIF23, TNFSF14, LEP, MMP9, IL11, NXPH1, KIR3DS1, RBP4, TAGLN2, KLK12, PDE2A, CHST6, EDAR, CHIT1, TFF2, ENG, EHMT2, CXCL6, LGMN, CLIC1, CD109, IL24, PEBP1, CBX5, MMP2, BTK, ACY1, ANK2, GDF9, IGFBP1, LSAMP, KIRREL3, PGLYRP1, EPHB2, GPC5, ACP5, PPA1, AIP, TXNDC12, FGR, THBS4, IL17A, CNTN5, IGF2R, NMT1, IMPDH2, LTF, LTBR, HSPA1A, PDXP, PROC, SCARF2, CD226, VEGFA, BMP6, PTN, IFNB1, BST1, IL2RG, MET, FCGR3B, UNC5C, LGALS4, TNNT2, MMEL1, MAP2K4, ERAP1, EIF4H, LAG3, IL10RA, MAPKAPK2, DKKL1, IL5, LRIG3, PLAT, GSTA3, EPS15L1, GZMH, AGR2, PTPN2, CCL5, GDF2, FCN2, SRC, FGF5, SERPING1, GREM1, CCL21, CPB2, IL18BP, SKP1, LYPD3, IL1RN, TNFRSF18, CFC1, SCARB2, SMAD2, SCT, MRC2, EPO, HSPD1, CYCS, CXCL5, MICA, IL27RA, LYVE1, HNRNPA2B1, ENO1, CD38, TNFSF13B, BAD, SAA1, CCL11, APOA1, FCGR1A, PRTN3, CST1, MED1, PAPPA, SHH, H2AC25, EREG, PGK1, CTSH, CXCL13, EFEMP1, GCG, ANXA5, TPM4, NTRK2, CD63, STX1A, FGF9, EFNB1, SERPINA1, FGF16, RSPO3, PIANP, BOC, H3C1, CA1, SPOCK2, POR, TGFBR2, NPPB, CA10, SCGB2A1, AMN, CD207, MYC, LCN2, IL6R, CD209, CTSB, CCL25, CDH5, ISG15, CDC37, MATN2, CYP3A4, IL1A, OMD, MICB, APCS, TNFSF12, CNTN1, GFRA2, THPO, NOTCH3, CKAP2, TNFRSF12A, AREG, STAT3, ING1, APOM, FABP1, TNFRSF9, IL5RA, IL1RAPL2, PYY, NOTCH2, EPOR, ENTPD1, IFNAR1, FABP3, BIRC5, IL22RA2, LDHB, BCL2, CCL15, DSCAM, HSP90AB1, GHR, THBS1, IL36R, CSRP3, PCSK7, ESAM, UNC5D, RPSA, UBE2N, IFNG, SH2D1A, BCAR3, GDF5, IL12RB1, SLAMF6, IL3, CD274, CSK, GHRL, AIMP1, TNFRSF19, FUT3, TFF1, EPHA1, PA2G4, HMOX2, AFM, OAS1, ENTPD3, TNFRSF11B, BDNF, ISLR2, EIF4EBP2, TNFAIP6, TGFB2, PTPN1, LRP1, LCMT1, PAFAH1B2, LGALS9, SPINT1, GPD1, TNFRSF17, KLK13, PLA2G1B, TNFSF11, TP53, PCNA, PI3, FGFR2, GPC2, CFH, TNFRSF1A, BIRC3, PIGR, IL7R, CAT, HK2, PDE11A, SIRT2, KRT18, NRXN1, CASP3, TNFRSF4, SBDS, CFI, MAPK1, TNFRSF21, EFNB3, IL17B, ADGRG5, DHH, HAVCR2, AFP, GFAP, CD300C, AMIGO2, DLL4, CRIPTO, CALR, NTF3, LUM, ADAM12, STAT6, PRSS3, PRDX1, SCARF1, SGTA, CXCL12, SOD3, IFNGR2, IL19, WFIKKN1, ADM, IL4R, FGF10, LY9, HS6ST1, F7, LYZ, CLC, ULBP1, TNFRSF10D, PRSS27, DYNLRB1, LYN, TNNI3, GDF11, PPY, EDA2R, IL10RB, PES1, FCGR2A, MMP1, LILRB1, PPIF, KLK4, FAM107A, FGFR3, GNLY, LRRTM1, IL37, HSPB1, MFGE8, PDE5A, LGALS2, SHBG, PECAM1, LTA, ANGPTL3, ADIPOQ, MDM2, IL3RA, CD40LG, FLRT1, SERPINC1, TPM2, NOTCH1, S100A6, CCL22, EPHA2, IFNA2, CCL3L1, SST, PAK5, SIGLEC1, ANXA1, FCN1, LPO, NAGK, VEGFC, CKB, PLA2G2E, REN, COL18A1, DCN, NTF4, CMA1, SPARC, CRP, CCL18, PDGFC, BCL2A1, SERPINE2, TNFRSF1B, CHL1, ADAMTS13, CST4, SPOCK1, PF4, MAP2K1, CD36, IL1RAP, HMGN1, IL25, TGFBR3, SERPINA5, MUC1, BCL2L1, ALB, DYNLL1, PTGS2, RPS3, TBK1, NEGR1, CRTAM, PDE7A, BPI, HIF1A, BCAN, CST6, PTPN6, TGFB1, FASLG, IL20RA, EFNA4, CTSF, ETHE1, SERPINE1, PTHLH, RPS6KA3, SPHK1, LGALS3BP, CD177, ACE2, ULBP3, NPPA, ELANE, EIF5A, SEMA3A, RPS3A, LRRTM3, IBSP, CCL23, ICAM5, NGF, PTH, KEAP1, DSC2, CCL27, MPO, BMPER, PFDN5, CST7, IDS, PDE4D, EPHB6, SFRP1, CD93, LAYN, SOD2, CDON, GH1, FGF6, MST1, IL10, CHGA, PLA2G2A, PSMA2, TNF, ENO2, RNF43, PDGFRB, SIGLEC9, H2BC21, MAPK11, CCN4, DCTN2, DCTPP1, MIF, SERPINF1, PRKCQ, PIAS4, ESR1, MMP16, CSF1, TIMP3, FSTL3, CCN6, GFRA1, SIGLEC6, APOL1, REG4, JUN, ANGPT1, FGF2, FCER2, CA2, IL16, PRKCI, MAPT, TACSTD2, BTC, CSNK2A1, SIGLEC7, TGFB3, C7, PDGFA, KLK3, CCL4L1, FLT3LG, CPNE1, KLK5, CXCL11, RAC1, TNFSF9, CRISP3, CPE, CD163, CD27, SET, CCL3, APOD, NAAA, LRP8, EEF1B2, VTN, NCAM1, CA6, RSPO4, IL17RD, TF, CRK, TIE1, ENPP7, CTSS, ICOSLG, TIMP1, S100A7, CST2, JAM3, IGF1, PRL, CASP10, F11, KLKB1, THBS2, ENTPD5, RARRES2, GZMB, HSPA8, CTLA4, IL1R1, CAMK2D, IFNL2, OCIAD1, SPARCL1, GRB2, MSN, NRG1, LCORL, BMPR1A, CCDC80, FGF19, PPP3R1, UFC1, GFRA3, COLEC12, CASP2, CD5L, HDAC8, NCR1, IL2RA, PDPK1, TNFRSF11A, BMPR2, SMOC1, VSIR, CTF1, YWHAQ, SUMO3, OLFM4, VIP, WNT7A, JAG1, TFF3, ARPP19, GRK2, KPNB1, RELT, PGF, ITIH4, SORCS2, LCK, RASA1, GOT1, FABP5, FGF8, BMX, IFNA10, MPL, TNFRSF8, CDKN1B, CHST2, MMP12, NR1D1, CCL16, CFP, IL9, SERPINA6, CHST15, NTN4, SIGLEC14, IL1B, EPB41, IMPDH1, CXCL16, IGFBP4, UBE2I, CNDP1, BCL2L2, CSF3R, PSPN, HAPLN1, LGALS7, FGG, CCL19, CD244, HGFAC, PPIA, CADM3, NBL1, SPP1, CTSE, ARTN, BGN, MAPK8, ROBO3, METAP2, ARSB, UCHL1, IGFBP5, MMP7, HCK, BSG, IDE, IL2, CAMKK1, KLK11, NAPA, ANP32B, CD86, FAM3D, PDE9A, S100A9, OSM, TK1, LTBP4, KLRK1, CCL26, LIN7B, PIM1, OPCML, APOE, HPGD, CTSA, SMAD3, GAPDH, H1-2, ULBP2, PRKCG, IGFBP3, PROK1, RAD51, BCL6, STUB1, IL13, CTSC, SERPINA10, PLA2G5, EGF, KIT, GCKR, CD47, KDR, DDR2, IL17D, SLC25A18, AURKA, MMP14, LRP1B, RB1, TLR2, WFIKKN2, SNCA, EFNA3, DKK1, MBD4, EFNA5, TBP, KLK7, MMP8, LEPR, TPSB2, CCNB1, CDH2, C9, FLRT3, CDH12, SLITRK1, CCL14, IL22RA1, FLT4, HAT1, RPS7, CCL2, MMP3, ACVRL1, H2AZ1, MIA, BGLAP, SPON1, PPBP, ARG1, TPI1, USP25, COTL1, INHBA, PPIB, C6, METAP1, VTA1, CD22, ESD, CA13, CD59, HEMK2, IDUA, CRLF2, TNFSF18, DDR1, DPT, ACAN, CLEC11A, DLL1, CSF3, CLU, ERBB3, FGF17, ERBB2, KREMEN2, L1CAM, IGFBP2, NTRK3, ADAMTS1, VAV1, IFNL1, TKT, LRPAP1, CDH1, NCR2, SERPIND1, JAG2, BRF1, SEMA5A, CDH6, MYBPC1, CHEK2, FGF4, NRCAM, CXCL10, TNFRSF6B, MMP17, IL6ST, GP1BA, IL4, ADCYAP1, MAPK13, YWHAZ, YWHAE, RBM39, COL8A1, NR3C1, CADM1, COMMD7, SELL, LRRK2, ROR1, MATK, MCL1, LMAN2, TEK, ACP1, HRG, IL17F, HSD17B10, XCL1, ADAMTS5, HDGFL2, KLK6, CFD, IL1R2, SFN, FCAR, PLXNC1, FN1, ICOS, PRKACA, FCN3, FCGR2B, KNG1, IL36B, POMC, INSR, NRXN3, NTRK1, ERP29, F10, PTPN11, ANG, TNFSF4, SEMA6B, SELP, PSME1, CNDP2, ATP5F1B, EIF4A3, PDGFRA, DUSP3, HTRA2, TGFBI, KPNA2, PRDX6, IFNGR1, CAST, DNAJB1, POSTN, FAP, PLA2G7, PIK3CG, NANOG, IL22, GRN, HAMP, CSF1R, AGRP, EPHB4, STAT1, HSD17B1, IGFBP7, PDE1A, HIPK3, FLT3, PRSS1, RNASEH1, BMP10, CKM, NID2, PON1, EPHA3, PAK3, HP, KRAS, NSFL1C, CD200R1, DBNL, CHEK1, TPT1, STK17B, DAPK2, ASGR1, AKT2, HHLA2, ICAM1, TNC, TNFRSF10B, CA4, CST5, NCK1, SHC1, PSME3, SFTPD, JAML, DIABLO, JAK2, FGF20, MAPKAPK3, SLAMF7, APOB, PPID, IGFBP6, TPSG1, CCL7, ARID3A, MAPK12, CTSD, AKR1A1, ADAMTS15, MST1R, YWHAB, AZU1, CCL24, ADGRE2, NRP1, PCSK9, ECE1, TFPI, LBP, IL15RA, CRELD1, IL34, MRC1, PGAM1, MAPK14, PDE3A, SLPI, TMPRSS15, MFRP, CHRDL1, C1QBP, ICAM2, PRKCB, UBE2L3, FAM3B, RXFP1, LTA4H, FGFR4, PDK1, IL23R, CEBPB, CCL13, CAMK1, SERPINA4, CMPK1, CD33, FSTL1, PGD, SIRPA, GSTP1, CAMK1D, AURKB, PDIA3, AKR7A2, F9, SNRPF, ADSL, NOG, SPINT2, PDXK, ADAM9, AHSG, NID1, FGFR1, GPC6, UBC, PROS1, UBE2G2, ANGPT4, GDNF, YES1, RAN, CD48, GDF15, RSPO2, AGER, IL17RA, PRKCD, PRDX5, CAMK2B, AIF1, SEMA6A, LGALS8, MB, KIR3DL2, DYRK3, P4HB, VCAM1, CFL1, CNTF, CSF2, DPP7, HINT1, RGMA, SECTM1, MSLN, HJV, WNK3, CCN2, CD84, INS, TOP1, FYN, SEMA3E, IL13RA1, FLRT2, APP, ECM1, FGF23, IFNA7, C3, ZNRF3, FAS, OLR1, IL18RAP, TNFRSF13C, SOST, RGMB, F3, DDX19B, TG, EIF4G2, CRYZL1, LILRB2, ADAMTS4, STK16, PRLR, CDH3, NRG4, IL18R1, PDGFB, FAM107B, S100A12, PLAU, CNTN4, EGFR, CD200, EPHA10, CXCL9, EDA, PSMA6, FRZB, TNFSF15, SPTAN1, CCL1, PARK7, JAM2, TEC, CTSV, ALCAM, GPC3, XRCC6, TIMP2, VEGFD, SNAP25, ANXA6, RET, GPT, F2, PLG, MMP13, MAPKAPK5, HAAO, CD4, KLK14, HIBADH, TNFRSF10A, PSMD7, CTSZ, FGF7, SPHK2, MDK, IRF1, MEPE, IL6, CTSG, NCR3, PGM1, SYNCRIP, IL12RB2, FETUB, MAPK3, MAP2K3, ALDOA, CST3, LY86, TNFSF8, MDH1, HNRNPAB, CFHR5, STC1, IL17RB, CD83, DKK3, GDI2, MATN3, A2M, GRP, SOD1, CA7, RETN, AGT, PLK1, PAK6, C1R, SNX4, MAPK9, GPI, TYK2, NTN1, COLEC11, RAC3, HK1, PKM, GSN, DKK4, SLITRK5, CDC42BPB, CCL20, ACVR1B

Column: TRC2-6-e12018.nxml--Unnamed_0; TRC2-6-e12018-s003.docx-2-Unnamed_0
Caption: subjects. There were three proteins associated with combined cognitive impairment and dementia (supplementary Table S**2**)  Proteins associated with cognitive status and trajectories of cognitive declineProteinsMSTNITGAV/ITGB5PI3TFF3PAPPAAGRP
Genes (5): TFF3, AGRP, MSTN, PAPPA, PI3
